Source: Rummagene, which extracts columns of genes from supplementary tables. Genes are given as human symbols even where the study used another organism, and not in the table's order.

Genes (6): APOBR, CD79B, IMPDH1, MAP2K3, MPZL3, SLC16A3
Column: 41598_2019_Article_39273.nxml--Gene_stable_ID; 41598_2019_Article_39273.nxml--Gene_name
Caption: There were 58,33**1**  General information of 6 genes for constructing the prognostic signatureCD79BMAP2K3IMPDH1SLC16A3MPZL3APOBR

Paper: PMC6385312
